Paper: PMC11229686
Gene lists read by software from the paper's tables and supplementary files (Rummagene). Names were converted to human gene symbols, whatever the organism studied; row order is not kept.

Column: peerj-12-17579-s002.xlsx-Sheet1-lox
Genes (41): AKAP12, ANGPTL4, ATP13A3, BCL3, BHLHE40, C1R, CA12, CAST, CD300E, CEBPB, CPD, DPYD, ELL2, ENTHD1, EPAS1, ERO1A, FNDC3B, FOSL2, GBE1, GLIPR1, HRH2, IL33R, IL36B, MMP19, MROH9, MYADM, NDRG1, NRP1, PLAUR, PPP1R3B, PROS1, PTPRU, PYGL, SLC2A3, SLC39A14, SLC6A6, SPINK1, SUSD2, THBD, TNFAIP3, TREML2

Column: peerj-12-17579-s002.xlsx-Sheet1-loxl2
Genes (41): ADGRA2, ANPEP, BGN, BMP1, CDC42EP5, COL12A1, COL18A1, COL1A1, COL1A2, COL3A1, COL5A1, COL5A2, COL6A1, COL6A2, COL6A3, DLX3, EMILIN1, FN1, FZD1, GLT8D2, ITGA5, KIRREL1, LAMB1, LAMC1, MMP14, MXRA5, OLFML2B, P3H1, PCOLCE, PDGFRB, PRR33, RCN3, RFX8, SEC24D, SERPINH1, SH3PXD2A, SNAI2, SSC5D, TBC1D8B, TRIM43, TRIM43B

Column: peerj-12-17579-s002.xlsx-Sheet1-loxl3
Genes (47): ABL2, ANO1, ANTXR2, BACE2, BET1L, CHSY1, COL6A1, COL6A2, COLGALT1, EDEM1, ERN1, ESYT2, FAM114A1, FNDC3B, FURIN, H6PD, ITPRIPL2, KIRREL1, LAMC1, LATS2, LMAN1, LMNA, MANBA, MAP2K3, MMP14, MRC2, MYO1C, MYOF, NFKB1, NFKB2, P4HA1, P4HB, PLOD1, PLOD3, PLXNA1, POGLUT3, PPP1R3B, PRRC1, PTPN12, SEC24D, SLAIN2, SLC35C1, SPTY2D1, TGOLN2, TRAM2, UGGT1, ZDHHC5

Column: peerj-12-17579-s002.xlsx-Sheet1-loxl4
Genes (31): ABCA10, ADGRA2, AGTR2, BICC1, CLCN5, COL13A1, CYP26A1, DKKL1, EBF2, EBF3, FNDC1, FZD8, GFRA1, GPC3, HIC1, ISLR, JUP, LMX1A, MYH8, NYNRIN, OCA2, PKDCC, PTGIS, SFRP1, SHISA2, SIX2, STK26, TBX18, TBX3, TRABD2B, VASH2
